Source: Rummagene, which extracts columns of genes from supplementary tables. Genes are given as human symbols even where the study used another organism, and not in the table's order.

Genes (10): ARG1, FOXP3, GAPDH, GATA3, IL10, IL4, REL, RELA, RELB, TBX21
Column: cells-13-00813.nxml-Table_1-Transcript

Paper: PMC11120033
